Paper: PMC5581104
Source: Rummagene, which extracts columns of genes from supplementary tables. Genes are given as human symbols even where the study used another organism, and not in the table's order.

Column: oncotarget-08-53210.nxml--Gene
Caption: RNA-seq to explore the molecular alterations after PC4 interference in 143B cells. In total, 1**2**  Top 10 up- and down- represented genes after PC4 knocking down in 143B cellDRD5INHBECTHFAM90A1MEIS1-AS3LGR6MKXESRP1ATF3CHAC1CXCL1KRT75SERPINA3MMP9IL1BWNT7ASTRA6CCL2BCHENAP1L3
Genes (19): BCHE, CHAC1, CCL2, ATF3, NAP1L3, SERPINA3, MMP9, ESRP1, WNT7A, STRA6, IL1B, CTH, INHBE, KRT75, LGR6, CXCL1, MKX, FAM90A1, DRD5
